Paper: PMC8938665
Gene lists read by software from the paper's tables and supplementary files (Rummagene). Names were converted to human gene symbols, whatever the organism studied; row order is not kept.

Column: thoraxjnl-2021-217997.nxml--Airway_epithelium
Genes (17): CCL20, CD14, CXCL10, DHX58, IFIH1, IL10, IL22, NOD1, NOD2, TLR10, TLR2, TLR3, TLR4, TLR5, TLR6, TLR7, TLR9

Column: thoraxjnl-2021-217997.nxml--Alveolar_epithelium
Genes (10): CLEC4E, CLEC4M, IFIH1, IL10, IL6, LY96, NOD1, TLR1, TLR3, TLR4

Column: thoraxjnl-2021-217997.nxml--Unnamed_3
Genes (6): CD14, NOD1, SDC4, TLR1, TLR3, TLR4

Column: thoraxjnl-2021-217997.nxml--Unnamed_4
Genes (13): CCL2, CCL3, CCL4, CCL5, CXCL10, IL10, IL13, IL17A, IL18, IL4, IL9, NOD1, TLR2
